Paper: PMC8712688
Gene lists read by software from the paper's tables and supplementary files (Rummagene). Names were converted to human gene symbols, whatever the organism studied; row order is not kept.

Column: fcell-09-809859.nxml--Target_gene
Caption: qRT-PCR was performed in technical triplicates using primers designed against the described targets (see **Table 2**)  qRT-PCR primer sequencesZNF565GSTM4DOCK1PFKPUnc13APTBP2IER3GAPDH
Genes (7): DOCK1 GAPDH PTBP2 ZNF565 GSTM4 PFKP IER3
